Paper: PMC11061428
Gene lists read by software from the paper's tables and supplementary files (Rummagene). Names were converted to human gene symbols, whatever the organism studied; row order is not kept.

Column: Table7.docx-0-Covariates
Genes (52): SLC25A5, CTTNBP2, ZBTB33, TES, SLC25A43, RPL39, CYRIA, SEPTIN6, HS1BP3, NDUFA1, WNT16, OSR1, MATN3, TMEM255A, DDX1, VSNL1, RNF113A, PGRMC1, RDH14, ST7, IL13RA1, GDF7, TSPAN12, ING3, NKAP, STEEP1, C1GALT1C1, LONRF3, ZCCHC18, MET, MCTS1, SDC1, KCNS3, GEN1, RHOB, SYCP3, CAV2, WDR35, SOWAHD, LSM8, PTPRZ1, FAM3C, ZCCHC12, TTC32, SMC6, KCND2, CPED1, WNT2, LAPTM4A, APOB, LDAH, CAV1

Column: Table6.docx-0-Covariates
Genes (69): ZBTB33, CAV2, KCND2, ZCCHC18, OSR1, WDR35, NBAS, IL13RA1, ATP1B4, RPL39, LAPTM4A, VSNL1, KIAA1210, TSPAN12, CUL4B, CPED1, CFTR, MET, CYRIA, ING3, LSM8, LONRF3, GDF7, RHOB, FAM3C, WNT2, LDAH, DOCK11, MATN3, SLC25A43, SHOX, SOWAHD, PGRMC1, RDH14, UPF3B, WNT16, APOB, RAD51AP2, TTC32, C1GALT1C1, SEPTIN6, PTPRZ1, CAV1, STEEP1, ZCCHC12, ASZ1, RNF113A, CTTNBP2, SLC25A5, LAMP2, DDX1, SDC1, PUM2, HS1BP3, ST7, NKRF, SYCP3, SMC6, NT5C1B, RHOXF1, TMEM255A, UBE2A, CAPZA2, KCNS3, MCTS1, NKAP, GEN1, NDUFA1, TES
